Gene lists read by software from the paper's tables and supplementary files (Rummagene). Names were converted to human gene symbols, whatever the organism studied; row order is not kept.

Genes (16): LGMN, CAPN1, STUB1, SYK, KLK6, KITLG, DAPK1, OGT, CBX4, GRK6, PIAS2, GRK2, UBE2W, SIAH1, NEDD4, PLK2
Column: bmb-55-7-323.nxml--Enzyme
Caption: the α-syn aggregation process, either in developing or restraining the LB formation is investigated (**Table 1**)  Pathological implications of alpha-synuclein post-translational modifications for the aggregation and toxicityNatBn.d.OGTCK1CK1, CK2SharkSYKPLK2GRK2GRK6c-AblCK2DAPK1PLKsUBE2WNEDD4SCFCHIPSIAH1/2SIAH1PIAS2CBX4CAPN1KLK6AEP

Paper: PMC9340086
